Gene lists read by software from the paper's tables and supplementary files (Rummagene). Names were converted to human gene symbols, whatever the organism studied; row order is not kept.

Genes (362): ABCB1, ACOT8, ACSBG2, ADA, ADAM30, ADCY3, ADORA1, AMBRA1, ANG, ANXA1, ARHGAP45, ARMC5, ARRDC2, ATG12, ATG16L1, ATG7, ATP10B, ATP11B, ATP13A2, ATP1A3, ATP6AP2, ATP6V0A1, ATP6V0A2, ATP6V0D2, ATP6V1B1, ATP6V1H, ATP7B, BABAM2, BBX, BCL2L2, BIN3, BMS1, BORCS5, C19orf12, C1orf53, CALM3, CARD11, CARD9, CCDC146, CCDC88B, CCL13, CCL2, CCN3, CCR6, CD226, CD40, CD48, CD6, CEBPB, CEBPG, CHCHD10, CHCHD2, CHRNB1, CISD1, CIZ1, CLN6, CLPP, CNGB3, CNTF, COQ2, CP, CPEB4, CREB5, CREM, CRTC3, CSRNP1, CTSZ, CXCR5, CYP27A1, DAGLB, DAP, DCTN1, DHRS2, DLD, DNAJB2, DNAJB6, DNAJC12, DNAJC13, DNAJC6, DNM1L, DNMT3B, DOK3, DYNC1H1, EBF1, ECSIT, EIF4G1, EML6, EPO, EPS15, ERAP1, ERAP2, FAF1, FAM169A, FASLG, FBXO7, FCGR2A, FCGR2B, FCGR3A, FCHO1, FCHO2, FIG4, FIGNL1, FMO5, FNDC3B, FOS, FOSL2, FOXG1, FUT2, GALC, GBA1, GBE1, GCH1, GIGYF2, GJC2, GLI2, GMPS, GNA12, GNAT2, GOLGA3, GPR107, GPR18, GPR183, GPR35, GPR65, GPX4, GRN, GTF3C1, GTF3C2, GTF3C5, HCK, HGS, HHIPL1, HINT3, HNF4A, HNRNPA2B1, HSPA8, HTRA2, ICOSLG, IFIH1, IFNAR1, IFNG, IFNGR2, IKZF1, IL10, IL10RA, IL12B, IL15RA, IL18RAP, IL1R1, IL2, IL21, IL23R, IL27, IL2RA, IL31RA, IL6ST, IMPDH1, IMPDH2, IPMK, IPO8, IRF5, IRF8, IRGM, ITGAL, ITIH4, JAK1, JAK2, JAZF1, JRKL, KCND3, KDM5B, KIF1B, KIF21B, KIF24, KLF11, KLHL40, KRT13, KRT73, LACC1, LAMP2, LGALS9, LIF, LIN28A, LIN9, LITAF, LMAN1L, LPXN, LRP10, LRRC27, LRRK2, LSP1, MAML2, MANBA, MAP3K8, MAPT, MCEE, MCM3AP, MECP2, MLH3, MST1, MUC19, MYBL2, MYO1A, NDFIP1, NEFM, NFIL3, NFKB1, NKX2-3, NMT2, NOD1, NOD2, NOS2, NOTCH3, NR4A2, NUS1, NXPE1, NXPE4, ORMDL3, OSM, OTOP2, PABPC4L, PARK7, PARL, PAX4, PCDHB10, PDE6C, PDHX, PDLIM5, PHACTR2, PIK3C3, PIK3R4, PIKFYVE, PINK1, PLA2G6, PLCL1, PLEKHG1, PODXL, POLG, POLG2, PPARGC1B, PPP2R5D, PRDM1, PRKAR1B, PRKCB, PRKCD, PRKN, PRKRA, PRXL2A, PSAP, PSEN1, PSEN2, PTGER4, PTPN22, PTPN4, PTRHD1, RAB39B, RAD54L2, RASGEF1B, RASGRP1, RB1CC1, RBL1, RBM11, RBM42, RDH8, REL, RELA, RFTN2, RHOT1, RHOT2, RIC3, RIPK2, RORC, RPH3A, RPS6KA2, RPS6KB1, SBNO1, SECISBP2L, SEMA3D, SH3BGRL3, SLC18A2, SLC22A3, SLC25A46, SLC30A10, SLC36A4, SLC39A14, SLC6A3, SLC9A3, SLURP1, SMAD3, SMAD7, SMPD1, SMURF1, SNCA, SNX17, SOCS1, SORL1, SP140, SPATS1, SPG11, SPG21, SPRED1, SPRED2, SPRY4, SSUH2, STAT1, STAT2, STAT3, STAT4, SYNJ1, TAB1, TAGAP, TARDBP, TAS2R3, TBK1, TFB1M, TFDP1, TGM6, TH, TMEM132C, TMEM175, TMEM230, TNFAIP3, TNFRSF14, TNFRSF18, TNFRSF4, TNFRSF6B, TNFRSF9, TNFSF15, TNFSF18, TNNI2, TP53I3, TRAF3IP2, TRAP1, TRIB1, TRIM22, TRPM2, TSPAN14, TTC6, TUBD1, TVP23A, TXLNA, TYK2, UCHL1, UCN, ULK2, UQCRC1, USP22, VAC14, VAX2, VDR, VPS13C, VPS35, VWA3A, WARS2, WASL, WDR45, YBX3, ZFP36L1, ZFP90, ZFYVE16, ZNF831, ZPBP
Column: 13073_2024_1335_MOESM2_ESM.xlsx-TableS8-Table_S8_Known_IBD_and_PD_genes_and_120_significant_genes_from_SKAT-O_and_NHC_analysis_of_IBD-PD_cohort

Genes (82): ACOT8, AMBRA1, ATG16L1, ATP11B, ATP6V0A1, ATP6V0A2, ATP6V0D2, ATP6V1H, BBX, BCL2L2, CHRNB1, CLN6, CLPP, CNGB3, CSRNP1, DHRS2, ECSIT, EPS15, FAF1, FIG4, FIGNL1, FNDC3B, GBE1, GLI2, GMPS, GNAT2, GTF3C1, GTF3C2, GTF3C5, HGS, IFNAR1, IL10RA, IL6ST, IMPDH1, IMPDH2, IPO8, JAK1, KDM5B, KIF1B, KLF11, KRT13, LIN9, LRRK2, MCM3AP, MYBL2, MYO1A, NMT2, NOD1, NOD2, NOS2, PAX4, PCDHB10, PDE6C, PDHX, PDLIM5, PIK3C3, PIK3R4, PIKFYVE, PLEKHG1, PPARGC1B, PTPN4, RB1CC1, RBL1, RPH3A, SEMA3D, SLC22A3, SLC36A4, SNX17, SPATS1, SPG21, STAT2, TFB1M, TFDP1, TP53I3, TRIM22, TXLNA, ULK2, USP22, VAC14, VAX2, YBX3, ZFYVE16
Column: 13073_2024_1335_MOESM2_ESM.xlsx-TableS10-Table_S10_Gene_prioritization_according_to_4_biological_relatedness_and_pathway_approaches

Genes (35): AMBRA1, ATP11B, ATP6V0A1, ATP6V0A2, CHRNB1, ECSIT, EPS15, FAF1, FCHO1, FCHO2, GLI2, GNAT2, HGS, IFNAR1, IL10RA, IL6ST, IMPDH1, JAK1, LMAN1L, LRRK2, NOD1, NOD2, NOS2, PIK3C3, PIK3R4, PIKFYVE, RB1CC1, RBL1, STAT2, TAS2R3, TFDP1, TRIM22, ULK2, USP22, ZFYVE16
Column: 13073_2024_1335_MOESM2_ESM.xlsx-TableS10-Unnamed_1

Genes (78): AMBRA1, ARMC5, ATG16L1, ATP11B, ATP6V0A1, ATP6V0A2, ATP6V0D2, ATP6V1B1, ATP6V1H, BBX, BCL2L2, BIN3, BMS1, CHRNB1, CLN6, CLPP, CNGB3, CSRNP1, DHRS2, ECSIT, EPS15, FAF1, FCHO1, FCHO2, FIG4, FIGNL1, GBE1, GLI2, GNAT2, GOLGA3, GTF3C5, HGS, IFNAR1, IL10RA, IL6ST, IMPDH1, IMPDH2, IPO8, JAK1, KDM5B, KIF1B, KLF11, KLHL40, LRRK2, MCM3AP, MYBL2, MYO1A, NOD1, NOD2, NOS2, PAX4, PDE6C, PDLIM5, PIK3C3, PIK3R4, PIKFYVE, PPARGC1B, PTPN4, RAD54L2, RASGEF1B, RB1CC1, RBL1, RPH3A, SEMA3D, SLC22A3, SNX17, SPG21, STAT2, TFDP1, TMEM230, TRIM22, TXLNA, ULK2, USP22, VAC14, VAX2, YBX3, ZFYVE16
Column: 13073_2024_1335_MOESM2_ESM.xlsx-TableS10-Unnamed_2

Genes (31): ARRDC2, ATP11B, ATP6V1H, BBX, BCL2L2, EPS15, FNDC3B, GBE1, IFNAR1, IL10RA, IL6ST, JAK1, KDM5B, KLF11, LIN9, LRRK2, NMT2, NOD2, PCDHB10, PDHX, PDLIM5, PIK3C3, PIKFYVE, PTPN4, RASGEF1B, RB1CC1, SECISBP2L, SLC36A4, TRIM22, ULK2, ZFYVE16
Column: 13073_2024_1335_MOESM2_ESM.xlsx-TableS10-Unnamed_3

Genes (118): ACOT8, ACSBG2, AMBRA1, ARMC5, ARRDC2, ATG16L1, ATP11B, ATP6V0A1, ATP6V0A2, ATP6V0D2, ATP6V1B1, ATP6V1H, BBX, BCL2L2, BIN3, BMS1, CCDC146, CHRNB1, CLN6, CLPP, CNGB3, CSRNP1, DHRS2, ECSIT, EML6, EPS15, FAF1, FAM169A, FCHO1, FCHO2, FIG4, FIGNL1, FMO5, FNDC3B, GBE1, GLI2, GMPS, GNAT2, GOLGA3, GPR107, GTF3C1, GTF3C2, GTF3C5, HGS, HHIPL1, HINT3, IFNAR1, IL10RA, IL6ST, IMPDH1, IMPDH2, IPO8, JAK1, KDM5B, KIF1B, KLF11, KLHL40, KRT13, KRT73, LIN9, LMAN1L, LRRC27, LRRK2, MCM3AP, MYBL2, MYO1A, NMT2, NOD1, NOD2, NOS2, NXPE4, OTOP2, PAX4, PCDHB10, PDE6C, PDHX, PDLIM5, PIK3C3, PIK3R4, PIKFYVE, PLEKHG1, PPARGC1B, PTPN4, RAD54L2, RASGEF1B, RB1CC1, RBL1, RBM11, RBM42, RDH8, RPH3A, SBNO1, SECISBP2L, SEMA3D, SH3BGRL3, SLC22A3, SLC36A4, SNX17, SPATS1, SPG21, SSUH2, STAT2, TAS2R3, TFB1M, TFDP1, TMEM132C, TMEM230, TP53I3, TRIM22, TTC6, TXLNA, ULK2, USP22, VAC14, VAX2, VWA3A, YBX3, ZFYVE16
Column: 13073_2024_1335_MOESM2_ESM.xlsx-TableS13-Table_S13_Biological_importance_scores_for_IBD-PD; 13073_2024_1335_MOESM2_ESM.xlsx-TableS14-Table_S14_Biological_importance_scores_for_PD; 13073_2024_1335_MOESM2_ESM.xlsx-TableS15-Table_S15_Biological_importance_scores_for_IBD

Genes (14): ATP11B, EPS15, IFNAR1, IL10RA, IL6ST, JAK1, LRRK2, NOD2, PIK3C3, PIKFYVE, RB1CC1, TRIM22, ULK2, ZFYVE16
Column: 13073_2024_1335_MOESM2_ESM.xlsx-TableS16-Unnamed_3; 13073_2024_1335_MOESM2_ESM.xlsx-TableS16-Unnamed_8; 13073_2024_1335_MOESM2_ESM.xlsx-TableS16-Unnamed_9; 13073_2024_1335_MOESM2_ESM.xlsx-TableS17-Unnamed_5; 13073_2024_1335_MOESM2_ESM.xlsx-TableS18-Unnamed_5

Paper: PMC11092054
